Paper: PMC2528291
Gene lists read by software from the paper's tables and supplementary files (Rummagene). Names were converted to human gene symbols, whatever the organism studied; row order is not kept.

Column: v1.xml-Table_2-Primer
Genes (5): C2 C3 C4A C5 PSMD1
